Paper: PMC5006641
Source: Rummagene, which extracts columns of genes from supplementary tables. Genes are given as human symbols even where the study used another organism, and not in the table's order.

Column: mmc11.xlsx-supplementary_table_10-Gene_symbol
Caption: revealed five significantly enriched ontologies of biological processes (Supplementary Fig. S2B, Supplementary Table 9, **Supplementary Table 10**)  Supplementary Table 10Coordinates of the areas of focal enrichment (peaks) for the EZH2 ChIP-sequencing analysis in the 1.6 Mb region around the SOX2 transcription start site
Genes (39): AFF3, ALX4, ASCL1, BMP7, CNTN2, CNTN4, CYP26B1, DTX1, FGF9, FGFR2, FZD1, GNA12, HMGA2, ID4, ISL1, JAG1, JARID2, KIT, LIN28A, LMX1A, MECOM, MSI2, NOG, PAX2, PAX7, PBX1, SALL1, SFRP2, SHOX2, SOX2, SOX21, SOX4, TBX3, TBX5, TFAP2B, TFAP2C, TP63, WNT7A, ZNF536

Column: mmc9.xlsx-supplementary_table_8-reference
Caption: synonymous mutations, eight non-synonymous mutations in protein-coding regions, and 740 mutations in non-coding regions (**Supplementary Table 8**)  Supplementary Table 8The clinical details of patients who donated the samples used for SOX2 immunohistochemistry are presented
Genes (5): CTSG, GC, GGCT, TBXT, TEAD1
